Gene lists read by software from the paper's tables and supplementary files (Rummagene). Names were converted to human gene symbols, whatever the organism studied; row order is not kept.

Genes (225): FYRD1, STAT3, PER1, SFRP1, DUSP1, EIF3J, TCAF2, RND3, FOS, FOSB, TINAGL1, MCL1, VIM, TRIM28, ASCC2, OSGIN1, SPRR3, RALB, ATP5F1A, GK, MEDAG, GGCT, GRN, CLDN7, ACP3, SLC67A1, CDCA7, KRT6B, GLUD1, AP2M1, JCHAIN, TICAM1, KRT36, MAOA, STXBP5, COXFA4L2, CCL21, DENND10, NR4A1, CAMK1, JUN, PHGDH, CHI3L2, PDIA4, ARRDC3, PSAT1, AHCY, KRT15, F2RL1, PPARG, SEMA3B, IGFBP3, BLVRB, MUSTN1, PRICKLE3, PDLIM7, TMEM165, EIF1, GYG2, ATF3, CYP1A1, TXNIP, HNRNPK, OOEP, JUNB, ARHGEF1, MISP, ISG20, ATP6V1F, PCNP, CYP26A1, PNP, DDAH2, EEF1A1, NPM1, RNF213, PRSS27, AOX1, TMEM79, CMTR1, MYO19, ZFP36L1, KCNK5, YWHAE, CXCL11, UBP1, PCMT1, SLC1A1, ID1, CXCL6, EGR1, SULT1A1, MAP3K4, PERP, RHOC, PARP9, FOSL1, CLN8, UGT1A1, CNTROB, BSG, ANXA1, ATP13A3, MT-CO1, RAP2B, ZWILCH, EGR3, P4HB, TOM1L2, TIMM8B, PARVA, RIGI, MCM5, GDPD2, ENTPD4, COL7A1, TGM2, IGLL1, TOB2, COL3A1, TP63, ADORA2B, TUFM, WARS1, DUSP6, CLDN4, MFAP4, LCAT, TPM4, ZYX, SERINC1, MBD2, BHLHE40, TTC38, C2, GRIP2, NOXA1, ARG1, PPDPF, SLC20A1, EVL, MYL6B, PKM, APOBEC3A, RBBP7, ADAM15, CD109, CCN1, DYNLRB1, LETM1, DLG2, IGFBP2, PPP1R15A, ZNF185, MYD88, RSRC2, KRT5, CHD1L, ID2, DSC2, PRR5L, SERPINB2, PSMD1, LY6D, UBA7, HBEGF, RHOB, SLC5A8, MUC1, PAICS, CLDN1, SARAF, PTGS1, GJB6, RCAN1, CRNN, AGPS, SDS, PSMB10, IQGAP1, KLF4, DPP9, BTBD6, FMO5, ACTG1, PTPRCAP, APOD, DCAF16, PPP2R5C, HSPB8, IGFBP6, PLPP3, SPARC, MCM4, SERTAD3, CDKN2B, CRYAB, ATP6V1B1, KLF10, CXCL8, IL19, NCOA4, CCL8, AREG, EEF2, BTG2, MCM7, TUBB6, ETS2, ZFP36, RGS1, CSKMT, CLTB, TMEM214, KPNA2, ETHE1, BARX1, WNT5A, PSORS1C2, TGM5, MKNK2, SUGT1, ERO1A, POLA1, FDXR
Column: 41598_2018_37397_MOESM13_ESM.xlsx-DESEQ_D0_VS_D3-gene_short_name
Caption: Dataset S6-(1)

Genes (305): METTL27, AURKAIP1, ANKRD9, SLC20A1, RHBDL1, TMX2, RPSA, CDO1, HRAS, GGT5, HS3ST6, PTGER4, TMEM229B, TUFM, ATP5MC2, TMEM205, FAM43A, MICOS13, HBQ1, MRPL41, JCHAIN, TJP3, SELENBP1, RPS26, GJB6, GAMT, ARRDC4, BNIP3, PIP4K2C, KRT15, DSC2, SC5D, KRT35, RPLP2, SPARC, MESD, ANAPC11, ZNF428, TIMM10B, EGR2, IGFBP2, ACADS, CDPF1, GSTM1, DPM3, JARID2, TRAPPC6A, NTAQ1, HINT2, SCNN1A, PDE6A, PIP, LGALS4, C1QC, ATF5, TPPP3, EEF2, INSIG1, MSMO1, EGLN2, ALOX15B, SUGT1, IRF7, LAD1, IMPDH1, COX5B, STRN3, SLC5A6, RPL6, IL22RA1, ARFRP1, ETS2, EEF1G, CDH3, POMC, RGS1, SURF1, SRRT, PLXNB1, SNRPN, ZWILCH, FTL, FYRD1, RPL10A, MYO6, ARG1, RPL32, FXYD3, PHGDH, BACC1, IGFBP6, CNTROB, SMTN, PHPT1, TFIP11, BCL6, SPTSSB, RPS17, MYL6B, EIF6, CHST4, LETM1, APOE, TMEM176A, BGN, DDX21, SIRAL2, MAOA, EGLN3, EIF4EBP3, RACK1, ENDOG, NR4A1, DDT, PFKFB4, GPT, NHERF1, PKP3, PPIF, KLF10, TGM5, PTK6, RALY, IGFBP3, ATP5MJ, ABHD11, RHBDD1, ISG15, HIBCH, TRIM28, WNT5A, RPL13A, MRPL28, SUGP2, DRC12, APOD, BSG, MRPL23, SSR4, RPL19, RPS5, CLN8, CRIP1, PLP2, SPATA20, DHTKD1, PPME1, NOP53, RPS29, C1orf122, NME3, TICAM1, NOLC1, CXCL16, CTSZ, RPL18A, MICALL1, TTC38, PLA2G3, DGCR2, CHID1, PRSS35, PPP1R10, MGST3, LIMK2, CSKMT, MAT2A, NEDD9, RPL37A, RPL18, NDUFA7, TCF25, ZNF385A, AQP5, SLC35A4, ZNF185, POFUT2, RPL24, COL6A2, NCK1, EPHX1, PRDX5, C1QA, COPE, CUEDC1, MPRIP, CRNN, TRAPPC5, KCTD11, ARRDC3, MTFR1, IFNLR1, RPL4, LGALS1, ESD, ALKBH6, RPS9, AKAP8L, PPIB, ODC1, PSAT1, MCL1, SLC2A4RG, PPP1R16A, MAOB, WIPI2, CD44, SWAP70, NDUFS2, HDAC10, LGR6, PMF1, SLC67A1, IGFBP5, FDXR, RPL27, DNAJB6, RPL7A, SNX8, GRK5, UBXN1, NYAP2, ZNF598, FXYD6, ASCC2, CCDC167, FAH, CLDN5, MED11, GSS, OVOL1, SIRT7, RPS2, ANKRD22, KIF22, FKBP8, CTTNBP2, CFD, SLC43A3, AHCY, EIF3D, SELENOW, GSR, NFIL3, CCL21, DPT, IL17RC, ATP5F1D, BCKDHA, NUDT14, COXFA4L2, VPS25, ACOT8, UBAP1, ISYNA1, RPL31, AKAP1, LAMP1, SLC30A1, PRLR, PNKD, MAPK8IP1, EIF3K, PI3, IFITM3, RSRC2, MALL, RPS3, EIF3G, STXBP2, CDK5, PPP1R7, SQLE, GSTA1, ELMOD3, MIER1, RPL28, LGALSL, KRT5, SSBP4, FLOT2, RPS11, PSMD13, RPL23A, MRPS11, C1orf116, ZBTB48, ANTKMT, PKP4, CYP51A1, EEF1D, COX4I1, SACK1G, YIPF3, INAVA, TANGO2, SLC10A6, PRSS53, KRT17, RPS20, DENND6B, RPL15, RPL36, TGM2, PMVK
Column: 41598_2018_37397_MOESM13_ESM.xlsx-DESEQ_D0_VS_D7_W_B29-gene_short_name
Caption: Dataset S6-(1)

Genes (136): IQGAP2, CCL21, UBAP1, PIP4K2C, ODC1, OVOL1, EEF1A1, APOD, ARRDC3, CLIC1, RPL5, SUCLG2, PLXNB1, NYAP2, RPL32, PARVA, EGLN3, KLF10, ARG1, ARRDC4, AKAP1, TTC38, NEDD9, RPL31, ZNF428, ZNF598, GSS, DHRS7, HRAS, GLUD1, DES, ACO1, DHTKD1, PRDX3, MAOA, YWHAE, AK2, ZWILCH, CAPN1, IGFBP3, INAVA, KRT15, PSAT1, GSTM1, TGM2, ECHDC1, RPL6, RHOC, PRXL2A, SDR42E1, SQLE, PFKFB4, MALL, FYRD1, RPL23A, HIBCH, MAT2A, DEDD2, ZNF385A, CRNN, BNIP3, RPL37A, SUGT1, PRLR, ELOVL1, TUBA4A, FAM43A, RIGI, IL20RB, PLA2G3, LGALSL, COL3A1, CXCL16, ZFP36L2, PKP4, ATP1A1, SPTSSB, VIM, CAT, CTTNBP2, SHMT1, NONO, BCL6, SIRAL2, SFN, PTPRF, ETS2, CSKMT, RHBDD1, TAX1BP3, PRSS53, PLPP3, VDAC2, GSC2, RPL15, SLC25A21, CHST4, PDK3, RPSA, GJB6, SCNN1A, CYP51A1, MAOB, IGFBP2, TRIM28, KLHDC3, DUOXA2, NDRG1, EGFR, RACK1, PDE6A, EIF3E, KRT5, PTGR1, LIFR, ATP6V1F, MSMO1, WNT5A, KLF12, FXYD6, HADH, PRSS35, HMGCS2, SELENBP1, IVD, LYPD2, ZNF185, CHID1, DST, SFRP1, TGM5, ASCC2, FLOT2, SPARC, EEF2, MCL1
Column: 41598_2018_37397_MOESM13_ESM.xlsx-DESEQ_D0_VSD7_WO_B29-gene_short_name
Caption: Dataset S6-(1)

Genes (370): SCNN1A, SOCS3, NR4A1, ZNF217, GPS2, PPIF, ITPRIP, NUDC, DRC12, RNF220, TIAL1, RIGI, GLUL, IVD, PCK2, PLAUR, FOSB, TIMM10B, PPP1R15A, COLEC12, HSPA1A, TGM5, DYRK3, MAP4K4, DUSP3, GSTM4, OVOL1, EGR2, COL1A1, CCDC106, DUSP6, FKBP11, SUSD6, RMDN3, SACK1C, IL1A, SLCO4A1, GSTA1, ULBP3, PBX2, DST, TNFRSF12A, EFHD2, AVPI1, ELOVL1, ZC3H12A, ZDHHC1, SEMA4B, ITGB4, KLF10, RPL23A, SORT1, DCTN2, RARA, SSR4, FAM174B, KRT15, CTSA, THBS4, TMEM79, PER1, ACO1, LUC7L3, AKIRIN2, DUOXA1, IGFBP4, RPL31, STK17B, SHKBP1, VMP1, ID1, TPM4, CHID1, PABPN1, AMBRA1, TMEM125, GSTM3, NYAP2, ATP1B1, WDR83, SDC1, IGFLR1, PPP1R18, CD99, GJB5, SNRNP48, EGR1, SARAF, HSD11B2, EIF3D, C3, APEX1, RPS27A, SACK1G, PMVK, ECM1, RPL19, DHRS12, ZMIZ1, CMBL, ECHDC1, KREMEN1, SFT2D2, MFAP4, EEIG1, ZFP36L1, AREG, POSTN, GATM, SERPINE2, ANXA1, LMBR1, DDX46, CTXN1, SLC25A29, CDC42BPG, NHERF2, EIF3E, RPS11, HSPA8, SCRN1, IER3, JUN, PHF13, HOXC5, CD74, MAT2A, BMP2, ADORA2B, ODC1, SFRP1, EEF2, RTL8C, UBXN1, PIM3, BNIP3L, RNF41, CD3G, FAM43A, CDS1, GPR3, SLC6A4, NME4, BTG2, ACTN4, UPK3B, FOSL1, IGFBP3, WNT5A, YWHAG, MT-ND4L, ICAM1, SFN, MESD, MUC1, MPDU1, NOTCH3, RAB11B, TUBB, RACK1, LRRC3B, CTSK, RND3, RNF121, LGALS3, RPL23, PKP4, NQO1, CRYBG2, APOD, RASL11A, REX1BD, CLDN4, NXT1, GNB1, RPS3, MRPL9, ATP5MC2, APCDD1, PRLR, AOX1, SLC25A12, CAMSAP3, SUSD2, IGLL1, EGFR, AQP6, EFNB1, TNFSF9, SLC4A2, MRPL10, FABP4, RPL7, GRN, NOCT, SLC25A3, RPL6, SERPINB4, LDB1, RPS25, SLC30A1, RPS7, AHCY, NHERF1, HBEGF, NHP2, SEL1L3, PDE7A, GFRA2, MKNK2, PHF12, HRAS, PPP6R2, RHOB, RPL21, CDKN2B, GPR39, BHLHE40, MAP3K8, LETM1, BRMS1, EVA1B, FOS, PLXNB2, TMEM88, ARRDC3, SLC25A25, EPHA2, ATF3, KHSRP, ZMYND19, MFHAS1, PLIN3, LGALSL, CXCL16, PHLDA1, P2RY2, ID2, SRSF6, RPS17, DUSP1, CKB, ERRFI1, BPNT2, SLC35G2, DTX2, COQ2, MYC, BCL6, MRPL11, RSRC2, SUCLG2, HADH, RPL32, CSRNP1, PTPRF, DHRS7, PIP, FOXK2, SRSF5, MAOB, GIPC1, DUOXA2, TMEM161A, SERPINF2, RPL27A, KLF4, SPG7, SQLE, HMSD, MAFG, STAT3, CTTNBP2, PPP2R5C, PTGER4, PLEKHG6, FYRD1, MFSD2A, POMC, TRIB1, BCL3, TMPRSS13, PRDX6, CCL5, ST6GALNAC2, INO80C, IGFBP5, PRICKLE3, EGR3, LYPD5, EGLN3, ACTB, SUGT1, MTA2, SSH3, MMP2, RPL18, ZWILCH, IL20RB, EXOC3L2, TAX1BP1, RPL37A, EIF3H, MAOA, CBX4, RPL27, YIPF3, PARVA, ZNF598, NOC2L, DKK3, RPL5, LMNA, CYP1A1, MID1IP1, SQSTM1, MCL1, PLCXD2, SERTAD3, RGS1, RPL4, TICAM1, RPL24, CTNNBIP1, SAP30, IGFBP2, OSGIN1, CS, SC5D, IDH3A, SIRAL2, DALRD3, MOCS3, VHL, TENT5B, JCHAIN, EEF1A1, SLC31A1, ZNF385A, RPS6, C2CD2L, TMA16, TNPO2, PLA2G3, ETS2, PRDM1, IFT22, CHI3L2, TOB2, TUBB6, PPM1L, EDN1, CDKN1A, RPS2, WLS, A2ML1, ADAM15, LARP7, ACTG1, PCNP, JUNB, TTR, SLC20A1, ZYX, ZFP36, SLC25A5, DSC2, DEDD2, SLC67A1, TPT1
Column: 41598_2018_37397_MOESM13_ESM.xlsx-DESEQ_D0_VS_D14-gene_short_name
Caption: Dataset S6-(1)

Genes (1571): FKBP1A, QSOX1, HSD17B13, BCKDHA, MYL12B, BCAS2, GSK3A, NMRAL1, IGSF3, TCP1, DAD1, MDFI, ZNF385A, KDM4A, HINT2, LBH, SLC25A11, PGK1, HNRNPA2B1, MLF2, NHERF1, S100A16, NAP1L1, SLC38A2, PDK3, LGMN, CCT3, RPL13, NDUFA3, UPP1, PSMD11, EEF1G, PSMD13, CERS2, CTSL, LGALS3, ATP5IF1, MDH2, SELENOW, FAM162A, YWHAQ, UBE2S, TUBA1A, GNAI3, PPA1, GNG5, SDR16C5, SDHD, TXN2, CST3, DUSP14, HSBP1, GSTK1, SRSF9, CSDE1, MTHFD1, PSMC4, ACOT11, PSME1, TXNRD1, CHCHD3, ITM2B, ESD, RAC1, HNRNPD, LBP, CAST, PRELID3B, UBE2D3, POMP, EEF1D, RHOA, BLVRB, P4HB, NUMB, PAPOLA, HAX1, ACADVL, TXN, TXNIP, HSPE1, TSFM, DHRS7, MYADM, CDC42SE1, COQ9, CALML5, PHLDB3, TRAPPC1, YWHAZ, ANAPC11, TMPRSS11A, LAD1, PSMC1, KCTD1, ATP1A1, HMSD, AP2S1, ATP1B3, AKR7A2, PABPC1, USF2, RAB25, ZFP36, RER1, CRYAB, SELENBP1, TOMM6, HSPA1A, HSD17B4, ECHDC2, RNPS1, MGST3, BUD31, NDUFS7, EIF1AX, ESRP1, ARL1, FUS, UFC1, PRPF38B, EIF3J, UBE2V1, G6PD, HDGF, NDUFS1, FAM32A, RAB7A, NDUFA2, LUM, RPL14, RPL13A, PRDX6, ACOT2, RHOC, SH3BGRL3, SPINT2, RPL29, EDF1, UQCRB, PTP4A2, ACSF2, STOML2, ARPC4, RPL36A-HNRNPH2, RAD21, ACADSB, OLA1, CFB, TMED4, TIMM13, UQCRC2, FADS6, YWHAE, U2AF2, VAPB, SOD2, UBE2I, SNRNP70, LIMK2, HSPA4, DHRS4, RBM8A, ACAT2, SORT1, CREG1, SLC1A5, NUDT4, PRDX2, SRRM1, HMGB2, SERBP1, DLST, MYL9, HECTD3, DAPL1, WAC, PCBP1, BHLHE40, RPLP2, HMGB1, RPL35, ATP6V0B, FLII, BLOC1S1, ATP5MG, CRISP3, A2M, HSPA5, SOX15, ARGLU1, RAB10, CARHSP1, VMP1, CDC37, NDUFA7, B2M, MPC2, OAZ2, UBL5, NOP53, PRSS27, EZR, TBCB, GDI2, TMEM59, ATP5F1B, MRPL27, GAPDH, FBP1, EPCAM, MMADHC, PRR13, MRPS34, ATP6V0E1, SIRT6, STK24, KRT19, UQCR10, TMT1A, HEBP2, ATP6AP1, ARF1, RPS7, DHRS11, RPS16, TPI1, GPT, RNASEK, RPL18, EML4, APH1A, TAGLN2, UGDH, SULT1A1, MOCS3, AUP1, YIPF3, YBX3, KREMEN1, PDAP1, ACP6, LDHA, PHB1, HMGCL, SERPINB1, NDUFS8, ALAD, TMEM14C, FIBP, SLC35A3, MED24, PRDX1, ERH, NECTIN4, CISD1, STMN1, CYP2C18, CD44, DNAJA2, TMBIM4, POLR2A, RPL7A, METRNL, PDCD6IP, LIMA1, STXBP2, CTDSP2, PHGDH, CAPZB, ANXA8, BDH1, GIPC1, NQO1, PFDN5, DDX5, CHD4, EIF4G1, PLXNB2, CD9, PIGC, TMSB4X, LSM7, COPA, ARPC3, EWSR1, MYL6, STUB1, COX17, MRPS33, APRT, RPL27, CYB5A, IL36A, AHCY, SNRPG, RPL15, RPL7, MPST, ECH1, PGD, IFITM3, COPG1, AURKAIP1, PIGL, RNF126, BTF3L4, ACAT1, IST1, PSMA6, MSMO1, ALDH4A1, KPNB1, GRHL1, TMPRSS11D, ME1, BPNT1, EFCAB14, CALR, KDELR2, ANP32B, NACA, YWHAG, RBMX, PIP, ECM1, NIBAN2, ALPL, TMEM40, RRAGA, C1QBP, OXA1L, LAMP2, BAG1, TPM3, ZRANB2, HNRNPDL, ARHGDIA, POLR2I, EPAS1, MINK1, EIF2S3, RACK1, CLTA, RPS18, MLX, ADH5, CSNK1G2, RPS8, NME4, LIX1, CCDC80, FH, PPP2CA, LAMP1, COPE, RPL23A, RPL21, CD164, PLEK2, LAPTM4A, PRCC, PGAM1, SSRP1, CHMP1A, JUP, PTPRF, CNN3, SERINC2, IL1RN, TPD52L2, OAZ1, PHB2, D2HGDH, AKR1A1, EIF5A, SRSF2, HIBCH, STAP2, DDX17, TUBG1, C6orf132, LUC7L3, EIF4A3, GLUL, ARF6, SNRPB, ELOB, ZNF185, ENDOU, VDAC1, DYNLRB1, DDX39B, SCO1, DGCR2, TSTD1, HNRNPUL1, RPL7L1, RPS23, FUOM, PKP1, CLDN4, IL1R2, GSTM4, PRDX5, SEPTIN7, UQCRC1, NAXE, FBLN1, MRPL45, LEPROT, TRIM29, RPN1, MACF1, NDUFA8, BTF3, ADSL, PRDX3, PSMG4, TALDO1, ERMP1, CMC2, PKM, EPHA1, NPM1, TMA7, KLF3, ABHD11, ABCD3, DPM1, TRAF4, HNRNPF, MT-ATP6, PLEKHF2, POLR2E, PITPNA, RRBP1, ABHD17C, EIF4A2, DDX3X, RPS6, LYPD2, NPTN, NIPAL2, RAB5B, SPAG7, RPS27L, CD99, BRD2, RPL22L1, CCT7, SLC9A2, M6PR, PSMA7, TMEM79, IER2, HSPA9, CXCL14, RNF10, YWHAB, MRPS25, PAFAH1B1, NEDD8, ATP6V0A1, GSN, RPL24, CLCA2, UBE2M, RMDN1, GSR, RAB2A, CYP26A1, NECTIN2, SLC35D2, EIF3C, FPGS, GGA1, LMO4, GLRX5, RPL32, POLD4, RPS24, UGT1A1, HOXC6, RPL26, MBD2, AP3D1, TMEM45B, PPM1A, MVP, SAT1, GADD45A, KRT8, RARS1, ATP5ME, MT-ATP8, FAABTP, MRPL37, EBNA1BP2, B4GALNT3, TMED10, MT-ND4L, RAPGEFL1, H2AJ, LGALS1, S100A9, EMC10, OSBPL5, STAT3, BCAP31, CHMP4B, RPS10, PCYOX1, KTN1, STRAP, MYC, ATP6V1F, VCP, LSM14A, YIF1A, HSPA8, ACAA2, UBAC1, DNAJA3, LGALS4, NUCLEOLIN, MRPS17, RAB5C, TRAM1, PI3, ARPC1A, SMIM20, IGFBP5, BZW1, RAB8A, ALAS1, ETHE1, NDUFB3, CD151, RPL27A, HCFC1R1, ATP6V0D1, NBR1, CD82, MPC1, NDUFA1, NAA50, ATP5MC3, ST6GALNAC2, RPS4Y1, CST6, ASCC2, MAPK6, USF1, NONO, ATP5F1D, PRSS53, SLC35B1, SF3B2, SRSF3, TCEA1, ATP5MC1, ZNF266, TRIM25, UGP2, VIM, DBNL, PSMD7, MGAT4B, NDUFC2, NDRG1, PCK2, TMEM208, DEK, ADH6, ARL6IP1, DNAJB11, AK2, IDI1, HAGH, OGDH, SAFB, LAMTOR4, EIF3L, GNG12, MT-CO3, PDIA3, CNP, COX7A2L, CSNK2B, TOMM22, ATP6V1C2, MRPL21, PRELID1, DAP3, DERL2, TMED7, ACO2, COX5A, SNRPD2, METAP2, SRP14, HADHB, RPSA, SKP1, METTL9, RPL10A, ATP5PB, PEBP1, MCEE, POLR1D, JAK1, CMPK1, RPN2, CHMP5, MRPL58, EFNA1, ACAA1, GET4, SNRPE, RPS27A, RHBDL2, RAB13, NPC2, LGALS9, DNASE2, PAWR, ATP5MF, WDR55, WDR1, GSTA2, BSG, BNIP3L, SMG5, RPL19, GABARAPL2, RPL11, VASP, SF3B4, SERPINB5, EIF2S2, PARK7, SERPINB13, MIER1, KRT14, MEA1, ARPC5L, RAD23B, PMVK, ORMDL2, PKP4, KRT12, KIF5B, OTUB2, COX6C, RPS19, MRPL24, SSR4, PAM16, SEC62, COPZ1, NDUFS5, AP2M1, ATF4, HNRNPA3, PRKAR1A, AKAP1, NAA20, PERP, AKR1C4, PPA2, CYB5R3, ATP6V1A, NDUFB5, ATPAF1, SLC25A17, DGKA, HS3ST6, RNPEPL1, CTSB, CLUH, SPTSSB, NUCB1, NELFCD, SOX2, CYC1, ATOX1, LETM1, ATP6V1E1, CLIC1, OCIAD2, SIRT2, WLS, BCL2L13, UBAP2L, CHP1, SDC1, JUN, EIF3D, HNRNPUL2, VKORC1, PAIP2, KLF5, SLC29A1, PSMA3, HSPD1, SNRNP25, SFPQ, IARS2, COX6A1, ZNF207, SET, PPP1R7, ANXA4, DHRS1, KRCC1, HINT1, EIF3K, MORF4L2, VPS25, MYH9, COX7B, TXNL1, CLTC, PPARD, PEX19, SUPT5H, NSFL1C, SLC25A1, ARPC2, SERPINB4, COMMD6, S100A12, HNRNPH1, ARPC5, TBCA, CA1, GSTM3, TIMP2, MRFAP1, RPL37, CGN, SSR2, GSTM2, COX7C, CAPN1, LYPD3, MRPS26, ABCC3, EML2, GPI, SNX3, PECR, S100A2, DUOXA2, TPT1, NIPSNAP1, PPIH, PSMB4, WSB1, CYB5R1, TUBB3, BCL3, NDUFB8, MRPL9, MINDY1, ERGIC3, RPS2, DSP, ERO1A, AHCYL1, DUT, ATP5MC2, CCT2, NGEF, WDR83OS, HADH, MNMIP1, RPS28, HDAC1, FAM234A, S100A8, CD47, CAPNS1, NDUFB11, ALDH1A1, ATP6V0C, MT-ND5, RPS26, SRSF1, PLIN3, DNAJA1, ACTG1, IDH1, BNIP3, TAF15, ARLN, COL3A1, TMEM256, RPS9, DYNLL1, RPS3, MRPS10, RNF220, PFDN2, EMC4, CBR4, COPS9, MED8, ACTN4, SRSF11, AQP3, RAB1B, YPEL3, OARD1, CALCOCO2, ANXA2, IMMT, MT-CO1, GSPT1, TOMM40, KLF4, MT-ND3, CAPN2, ACADS, PSMB5, SERPINB10, TST, TGM5, PPP2R1A, SNX5, SF3B1, CAPZA1, CA12, NUTF2, POLDIP2, RPL34, TMBIM6, MPZL2, HNRNPC, FKBP4, EAF1, CFL1, SRRM2, CDC34, ETFDH, IDH3B, PDIA4, PSMB1, RPL5, VPS28, KRT16, SUOX, ZNF750, NET1, NDUFB10, ATP5F1C, NOP56, TMEM147, FGFBP1, CLDN1, EIF3A, HOMER2, TUFM, ATP5PO, FKBP11, ALG14, ARHGDIB, SRSF7, LMNA, PSMD6, PALMD, GLMP, SDHB, PAX9, IVD, AGPAT2, GPSM2, SURF1, RPL8, CNBP, RABAC1, ECHS1, ABCF1, FXYD3, TOB1, RPS25, MT1E, ESRP2, RPL23, UBE2E3, THAP4, RPLP0, S100A4, SLC9A3, RHEB, GNB1, THRAP3, PPP4C, UBA52, CCT8, CTNNA1, TMBIM1, ERBB3, CALCOCO1, AHNAK, ACP3, NDUFB7, TUBB, PFDN1, PPP1R14B, EIF6, TXNDC17, HNRNPL, DNAJC7, UBQLN1, SPTAN1, LDHB, RWDD1, ENTPD5, U2AF1, PPL, TMEM126A, EMP1, TUFT1, CMIP, IQGAP1, ACSL3, POLR2L, APLP2, KPNA2, PRMT1, CLTB, EIF3H, EIF3M, ARRDC4, PTMS, ARPC1B, CC2D1B, PTGR1, PSMD4, RPS14, IVL, DYNLL2, CES1, MAPK13, PSMB6, PSMC5, MRPL52, MRPS23, ANXA5, KRT80, PROM2, UBALD2, CINP, ALDOA, IDH3G, TSPO, CTTN, FUBP1, PGM1, KRT78, RPL12, DDB1, NDUFB4, TNFRSF1A, EMP2, DSC3, ATP5PF, ZFP36L1, SLC16A1, TPRG1L, TARS2, IMPA2, CRYZ, CDK4, HSD17B10, CYP51A1, CDKN1A, ST13, EIF5, EIF4G2, PSENEN, SH3GL1, CSNK1A1, TAF10, MRPL3, EEF2, H1-10, CIDEA, RPS27, HERPUD1, CCDC47, ZDHHC4, SQSTM1, KRT17, TACSTD2, RAB5A, DSTN, TXNDC11, MT-CO2, MIF, H2AZ1, CYB5B, LENG8, ATP5MK, ATP6V1G1, MAOA, EHF, NDUFB1, AK1, HMGCS2, ARCN1, LMAN2, MGST1, SUCLG2, USP22, NTAN1, HDLBP, DNAJB1, CRIP1, CWC25, CLSTN1, RPS15, UBE2N, RPL36, CHCHD10, SDHA, PSMB7, EIF3G, IK, HMOX2, GJB2, EPN1, SBDS, TXNDC5, NDUFA9, HIGD2A, IRF6, PKIA, ECHDC1, GFUS, BTG1, MAT2A, ATP5MJ, MT-CYB, NFE2L2, SYNGR1, FUCA1, DDOST, RPL10, SNRPD3, TMED2, ABHD14B, HNRNPA1, COQ2, GJA1, CAT, CTNNB1, MAN2B1, RPL36A, CUEDC1, EIF4H, RPS12, SLC25A5, TOMM7, PLD3, PCCB, MED29, CHP2, GNS, NDUFB9, KRTCAP2, MATK, ISOC2, FOS, SCP2, PLPP2, GRN, NT5C, IL20RB, UBE2Q1, MT-ND1, STAT6, WIPI2, UTP14A, CIAO2B, PSMD2, ACTB, NOP16, AMZ2, MRPL42, F11R, COX14, DRAP1, KRT15, TGM1, TMEM125, RAB14, MAP2K1, TSPAN31, TGM3, ACO1, TSKU, IGLL1, MRPL17, PA2G4, CCT4, RGS5, LY6G6C, AIMP1, TP63, SLC26A3, MACROH2A1, BRD7, MRPL55, PSMG1, OCIAD1, H3-3A, LYPD5, SMDT1, SYNGR2, HNRNPAB, HNRNPK, RPS17, UBC, CDC42, RPL39, ZMAT2, DECR1, GAL3ST2, FMO5, UBE2D2, PFN1, PCCA, HSP90B1, NASP, RBBP4, SHC1, PIM3, ITGB1, FTH1, FKBP2, PRPF8, RPL35A, MAP2K3, PKP3, KMT5A, ROMO1, PPDPF, RPS29, RPL17, SHMT1, OSTF1, DCN, BAG6, HM13, GRPEL1, PDHB, PPIA, PLIN2, HSP90AA1, ZYX, SNU13, SUMO1, CMBL, TMED9, RAP1A, PPIF, MANF, PFDN6, FABP4, CNOT1, RPS4X, ELP5, SND1, CLPTM1, PCBP2, EIF2A, AHSA1, NDUFV2, EFHD2, MLYCD, SLCO1A2, FABP5, AP1M2, UQCR11, BAIAP2, ATP6AP2, GPC1, SLC31A1, CDK9, TTLL12, LRP10, MESD, HMGN1, DEDD, FOSL2, NIPSNAP2, MTCH1, SARNP, PSAP, SLC61A1, RPS15A, TAX1BP3, CANX, ELOVL1, MDH1, YWHAH, MAL2, PPIB, SEC61G, MCRIP2, SCAMP3, MAGOH, PPT1, APEH, NDE1, GUK1, SHMT2, PNKD, GNB2, TRIM28, LUC7L, COL1A1, COL17A1, MT-ND4, ETFA, FBL, SH3BP1, GET3, PPARG, RNF11, RTCA, PDLIM2, PTGES3, NSMCE1, IL36G, BZW2, IL36RN, MRPL11, GALE, FTL, IFNGR2, MMP2, COX7A2, NME2, SREBF2, ETF1, COA3, PLP2, UXT, SRSF6, ADAM15, STK25, EIF3E, DNM2, TMEM248, MRPL2, SERTAD3, NAPA, POF1B, RPS21, H2AZ2, TECR, TPM4, POLR2F, PSMB2, RALY, SF1, SNN, JUNB, TWF1, GABARAP, CD63, GPX3, NDUFA6, MGST2, RPLP1, AKT2, KRT6B, DAZAP2, RTN4, IER3, RPS13, STXBP3, RPL9, GLRX, PAPSS2, SLC14A1, SPARC, SLC25A3, PMPCA, VDAC2, MCL1, VAT1, PAQR6, CMTM6, GORASP2, RPL38, SPCS1, KHSRP, EMC6, MRPL38, CTNND1, TMSB10, NPEPPS, TKT, COX4I1, ETFB, VSIG10L, CS, SRSF5, DBI, HNRNPU, PSMC2, KDELR1, TRA2B, MTCH2, DUOX2, MAP2K2, SLC6A8, BTBD6, PSMA5, MMUT, MYLIP, HSPB1, TOMM20, TUBB2B, EEF1B2, KARS1, RNF181, PPP1R13L, MKNK2, CD81, RBP2, KRT75, EPS8L2, PITX1, RPS11, NDUFA12, ENSA, RAB11A, SPCS2, ATP5F1A, NCOR1, PABPC4, RPS3A, RPL3, RPL6, GOT2, PIN1, B4GALT2, DNASE1L3, GSTA1, SLC25A39, UBXN1, MT-ND6, NDUFA11, UCHL3, PTMA, OS9, GSTP1, ACLY, CISD3, CDA, ERP44, CNN2, POLR2J, RPL30, EMC2, PDCD6, ATP5PD, NDUFA10, UPK1B, YBX1, NT5E, ATXN7L3B, RCAN1, SFN, ERBB2, FIS1, CPT2, KRT5, CYFIP1, ITGB4, TLE5, SEMA4A, MEIS1, ANKRD39, SOD1, SEC61B, CNFN, SSU72, USP7, EIF1, IGBP1, CYCS, EVPL, CD74, GSTM1, MT-ND2, STIP1, SQLE, GLO1, SUCLG1, SDF4, HSD17B2, DDR1, LSM6, ABHD12, CKB, EIF4B, H1-0, COX6B1, MRPL28, DYNLT3, SF3A3, TM9SF2, RPS5, UBB, PDIA6, CTSA, RUBCNL, ACTR2, ITGA6, RBM39, NSDHL, MTX1, UQCRH, CHMP2A, RPL31, CYSTM1, CUTA, RAN, DSC2, UBXN4, NDUFS2, SUPT6H, ATP6V1B1, MALL, NDUFV1, AHCYL2, SSR1, TUBA1C, SAE1, EIF4A1, UBA1, PSMC3, NDUFA13, HNRNPR, FKBP8, THRA, HMG20B, ANXA1, SH3D19, MRPS35, KIF1C, RPL28, ARSB, S100A14, SLC39A1, ESRRA, TTC22, A2ML1, GMDS, N4BP1, PTBP1, VPS35, NDFIP1, GHITM, UQCRQ, RAB1A, HSD17B12, LAMTOR2, NDUFB6, LAMTOR5, RPL18A, GNAS, PSMD3, HSP90AB1, BUD23, PYGL, CHTOP, CLINT1, PSMA4, PDZD11, AMFR, ENY2, TPMT, MFGE8, REXO2, TUBA4A, SPINK5, IRF3, FAU, ACTR3, PAF1, ILF2, SCPEP1, HSD17B8, TMEM50A, S100A10, EGLN3, LONP2, ZCRB1, RPL4, CCT5, PSME3, LAMTOR1, EEF1A1, DSG3, IMP4, PDLIM1, ATP5F1E, COX8A, ZNF326, SDHC, RPS20, GPS2, COX5B, ACADM, MYO1C, RBX1, TMCO1, SQOR, NADK, TUBB4B, BNIPL, UTP6, SPRR3, SLIRP, RPL37A, POLR3GL, NDUFAF3, PDHA1, PRKCSH, PNP, MRPL12, SUMO2, SAMM50, EBP, COPS6, TUBA1B, PSMD8, PLCD1, BANF1, SLURP1, CAPRIN1, UBE2B, LRP1, PNRC2, MICOS13, PSMB3, S100A11, CSTB, UQCRFS1, PTPA, RAB24, WBP2, ADRM1, HMGA1, NDUFAB1, PPP1CB, CAP1, DCTN2, AQP5, XBP1, ARF4, EIF3I, SULT2B1
Column: 41598_2018_37397_MOESM9_ESM.xlsx-AUTOREGRESSIVE_D0_VS_D1-Gene_Name
Caption: Dataset S4-(2)

Paper: PMC6345883 (part 6 of 17)
